Source: Rummagene, which extracts columns of genes from supplementary tables. Genes are given as human symbols even where the study used another organism, and not in the table's order.

Genes (23): INPP5D, CD72, CD19, CD79B, CARD11, CD79A, RASGEF1A, FOS, JUN, SASH3, YPEL2, RAC2, BLNK, NRAS, RASGRP3, KRAS, STAC2, RAC3, GRAP, BTK, CR1, CD22, MAB21L3
Column: fimmu-12-808545.nxml--Healthy_vs_acutely_infected_dead_pigs
Caption: were coenriched among the groups and compared the changes in significant DEGs among them (**Table 2**)  Different groups of differently expressed genes involved in KEGGProtein processing in endoplasmic reticulumUBE2J1BAG2HSPA14AMBNXAF1TICRREIF2S1HSPA2BAK1ANKRD33BC9H1orf116ESPNRRBP1SVIPMAN1C1PRADC1TMEM161AGKAP1C2H19orf24CANXCNFNARID5AERO1ABAXANKRD33LMAN1SEC62TXNDC5MFSD2BERN1SEC24ASEC24DOS9CENPVPHLDB3

Genes (38): WASL, FOLR2, FXYD7, FAM174B, CMTM8, SH3KBP1, ESPN, GSG1L, STARD7, XAF1, LMF1, FGFR3, PYGO1, GRK3, CFAP91, CXCR4, AMPH, SH3GL3, PRKCZ, HSH2D, SNX32, STAC2, FOLR1, TIPE2, AZGP1, CAV1, ARPC5L, ROGDI, POF1B, DEPDC1B, FGFRL1, DNM1, TFR2, CXCR2, HFE, CAV2, CCER2, STAC3
Column: fimmu-12-808545.nxml--Unnamed_2

Genes (36): IL6, CD14, CD40, GSG1L, MMP3, CSF1R, TRABD2A, CXCL8, FCGR1A, CCND2, TSPAN7, TAF15, PPARG, IGFBP1, IGFBP2, BCL2A1, LMO1, PAX5, GADD45G, GZMB, IGF1, WT1, FRMPD1, MET, TLX1, ARNT2, GOLIM4, TMPRSS2, SLC45A3, ANKDD1B, IFI6, ETV5, NUPR1, CEBPA, SPINT1, AZU1
Column: fimmu-12-808545.nxml--Unnamed_4

Genes (33): PRADC1, RRBP1, CNFN, SVIP, SEC24D, SEC24A, ANKRD33, OS9, ARID5A, MAN1C1, TXNDC5, HSPA14, MFSD2B, BAG2, TICRR, HSPA2, EIF2S1, ERO1A, UBE2J1, ERN1, XAF1, LMAN1, AMBN, CENPV, BAK1, BAX, ESPN, ANKRD33B, CANX, TMEM161A, PHLDB3, GKAP1, SEC62
Column: fimmu-12-808545.nxml--Unnamed_6

Paper: PMC8714921
